Paper: PMC5726629
Gene lists read by software from the paper's tables and supplementary files (Rummagene). Names were converted to human gene symbols, whatever the organism studied; row order is not kept.

Column: pone.0189084.s013.xlsx-Sheet1-S12_Table_Fold_change_log2_and_adjusted_p-values_FDR_of_upregulated_genes_which_exist_in_both_upregulated_transcription_factor_and_pathway_gene_sets
Caption: Fold change (log2) and adjusted p-values of upregulated genes which exist in both upregulated transcription factor and pathway gene sets.(XLSX)  Click here for additional data file
Genes (73): ACTR3, ARHGAP4, ARHGDIB, ARHGEF6, ARPC1B, ARPC4, ARRB2, ASB2, B2M, BATF2, BIRC3, BST2, C1QA, CAP1, CASP1, CCL2, CCL5, CD74, CD86, CIITA, CSF1R, CTSS, CXCL10, CYBB, DAPP1, DAXX, DHX58, EVL, FCER1G, FGD2, FYB1, GNGT2, GPR65, HCLS1, HCST, IER5, IFI30, IFIT2, IQGAP1, IRF2, IRF8, ITGB7, LAT, LCP1, LGALS3BP, LY86, MARCKS, NCF1, NRP1, PFN1, PIK3AP1, PIK3CG, PLCB2, PSMB10, PSMB8, PSMB9, PSME1, PTPN6, PTPRC, RHOG, RTP4, SIPA1, SIRPA, SLA, SPARC, STAB1, TAP1, TLR4, TLR7, TYROBP, UNC93B1, VAV1, WAS

Column: pone.0189084.s009.xlsx-Sheet1-Unnamed_2
Caption: intersectional gene lists for baseline intersections are available in the supplementary data (S7 and **S8**)  Downregulated genes (FDR ≤ 0.01) contained within downregulated pathways and transcription factor gene sets (FDR ≤ 0.01).(XLSX)  Click here for additional data file
Genes (16): ABAT, ASPA, ATP6V1B1, BCKDHB, BPHL, ESRRA, G6PC1, NDRG2, NR1H4, PANK1, PPARGC1A, SLC5A1, SLC7A9, SUCLA2, TFRC, UQCRC2

Column: pone.0189084.s009.xlsx-Sheet1-Unnamed_3
Genes (7): ATP6V1A, BCKDHB, BPHL, G6PC1, SLC7A9, SUCLA2, UQCRC2

Column: pone.0189084.s010.xlsx-Sheet1-S9_Table_Fold_change_log2_and_adjusted_p-values_of_downregulated_genes_which_exist_in_both_downregualted_transcription_factor_and_pathway_gene_sets
Caption: Fold change (log2) and adjusted p-values of downregulated genes which exist in both downregulated transcription factor and pathway gene sets.(XLSX)  Click here for additional data file
Genes (17): ABAT, ASPA, ATP6V1A, ATP6V1B1, BCKDHB, BPHL, ESRRA, G6PC1, NDRG2, NR1H4, PANK1, PPARGC1A, SLC5A1, SLC7A9, SUCLA2, TFRC, UQCRC2

Column: pone.0189084.s012.xlsx-Sheet1-Unnamed_2
Caption: gene lists for baseline intersections are available in in the supplementary data (S10 and **S11**)  Upregulated genes (FDR ≤ 0.001) contained within upregulated pathways and transcription factor gene sets (FDR ≤ 0.001).(XLSX)  Click here for additional data file
Genes (66): ACTR3, ARHGAP4, ARHGDIB, ARHGEF6, ARPC1B, ARPC4, ARRB2, B2M, BATF2, BIRC3, BST2, C1QA, CAP1, CASP1, CCL2, CCL5, CD74, CD86, CIITA, CTSS, CXCL10, CYBB, DAPP1, DAXX, DHX58, EVL, FCER1G, FGD2, FYB1, GNGT2, HCLS1, HCST, IFI30, IFIT2, IQGAP1, IRF2, IRF8, ITGB7, LAT, LCP1, LGALS3BP, LY86, MARCKS, NCF1, NRP1, PFN1, PIK3AP1, PIK3CG, PLCB2, PSMB8, PSMB9, PSME1, PTPN6, PTPRC, RHOG, SIPA1, SIRPA, SLA, STAB1, TAP1, TLR4, TLR7, TYROBP, UNC93B1, VAV1, WAS

Column: pone.0189084.s012.xlsx-Sheet1-Unnamed_3
Genes (56): ACTR3, ARHGAP4, ARHGDIB, ARHGEF6, ARPC1B, ARPC4, ARRB2, B2M, BATF2, BIRC3, BST2, CAP1, CASP1, CCL2, CD74, CD86, CIITA, CSF1R, CTSS, CXCL10, CYBB, DHX58, FCER1G, GNGT2, HCLS1, IER5, IFIT2, IRF2, IRF8, ITGB7, LAT, LCP1, LGALS3BP, LY86, NRP1, PFN1, PIK3AP1, PLCB2, PSMB10, PSMB8, PSMB9, PSME1, PTPN6, PTPRC, RHOG, RTP4, SIPA1, SLA, SPARC, STAB1, TAP1, TLR4, TLR7, TYROBP, VAV1, WAS

Column: pone.0189084.s012.xlsx-Sheet1-Unnamed_4
Genes (31): ARHGAP4, ARPC4, ARRB2, BATF2, BIRC3, BST2, CAP1, CASP1, CD86, CIITA, CTSS, CXCL10, DHX58, EVL, GNGT2, GPR65, IFIT2, IRF2, IRF8, ITGB7, LAT, PLCB2, PSMB10, PSMB8, PSME1, PTPN6, PTPRC, RTP4, TAP1, TYROBP, VAV1

Column: pone.0189084.s012.xlsx-Sheet1-Unnamed_5
Genes (20): ARRB2, BATF2, BST2, CIITA, CXCL10, CYBB, DHX58, IFIT2, IRF2, LAT, PLCB2, PSMB10, PSMB8, PTPN6, PTPRC, RTP4, TAP1, TYROBP, VAV1, WAS

Column: pone.0189084.s012.xlsx-Sheet1-Unnamed_6
Genes (16): ASB2, BATF2, BST2, CIITA, CYBB, DHX58, IFIT2, IRF2, ITGB7, LAT, PLCB2, PSMB8, PSMB9, PTPRC, RTP4, TAP1

Column: pone.0189084.s012.xlsx-Sheet1-Unnamed_7
Genes (9): BST2, DHX58, IFIT2, IRF2, ITGB7, PSMB8, PSMB9, PSME1, RTP4

Column: pone.0189084.s012.xlsx-Sheet1-Unnamed_8
Genes (9): CASP1, DHX58, IFIT2, IRF2, ITGB7, PSMB10, PSMB8, PSMB9, PTPN6

Column: pone.0189084.s012.xlsx-Sheet1-Unnamed_9
Genes (8): CASP1, IFIT2, IRF2, PSMB10, PSMB8, PSMB9, PSME1, TAP1

Column: pone.0189084.s012.xlsx-Sheet1-Unnamed_10
Genes (6): CASP1, CIITA, DHX58, IRF2, PSMB9, PSME1

Column: pone.0189084.s002.xlsx-Sheet1-Unnamed_1
Caption: and blue color represents downregulated expression (based on z-scores). Gene list is available in **S1 Table**  Top 100 most significantly differentially expressed genes as depicted in heatmap (Fig 2b).(XLSX)  Click here for additional data file
Genes (72): AASS, ABCA9, ABCC2, ACSM3, ADGRE1, AGPAT4, AIF1, ALOX5AP, ARHGAP45, ARHGAP9, ARPC1B, ARRB2, ASB2, AXL, C1QA, C1QB, C1QC, C3AR1, CD52, CD86, CLEC7A, CORO1A, CPEB3, CRYZ, CSF1R, CTSC, CTSS, CX3CR1, FCER1G, FXYD5, FYB1, GLDC, GMFG, GNG2, GPR65, HADH, HCLS1, HEXA, HSD11B2, IFNAR2, IL10RA, IRF5, ITGAX, ITGB2, LARP1B, LY86, MAPT, MARCKS, MRC1, MS4A7, NCKAP1L, NEURL3, NIBAN1, P2RY6, PLA2G15, PLD4, PSMB9, RAB8B, RASSF4, SDC3, SERPINF1, SLA, SLAMF8, SLAMF9, SLC12A1, SLC22A12, SLC2A5, SLC4A1, TGFBI, UNC93B1, VAV1, WAS
